Gene lists read by software from the paper's tables and supplementary files (Rummagene). Names were converted to human gene symbols, whatever the organism studied; row order is not kept.

Genes (9): B3GAT1, HK3, HMGA1, LCP1, LSP1, SDC3, TGFBI, ZNF280C, ZYX
Column: v1.xml-Table_2-Gene_names; v1.xml-Table_3-Gene; 13048_2026_2208_MOESM2_ESM.xlsx-Sheet1-列1

Genes (628): AAAS, ABCB6, ACAT2, ACIN1, ADAR, ADNP, ADORA2B, ADPGK, AGL, AGRN, AHNAK, AK3, AK4, AKR1A1, ALB, ALDH1A1, ALDH7A1, ALDH9A1, ALDOA, ALDOB, ALDOC, ALG1, ALYREF, ANG, ANGPTL4, ANKZF1, ARGLU1, ARID1A, ARID3A, ARID3B, ARPP19, ARTN, AURKA, B3GALT6, B3GAT1, B3GAT3, B3GNT3, B4GALT1, B4GALT2, B4GALT4, B4GALT7, BCLAF1, BIK, BOLA2, BPGM, BPNT1, BRD4, BTF3, BZW1, BZW2, C19orf53, CACNA1H, CACYBP, CALD1, CALM1, CALML5, CALR, CAPN5, CASP6, CBR1, CBX3, CBX5, CCNA2, CCT5, CD2BP2, CD44, CDC5L, CDK1, CDV3, CDYL, CEBPZ, CENPA, CFDP1, CHD4, CHERP, CHPF, CHPF2, CHST1, CHST12, CHST2, CHST4, CHST6, CITED2, CLDN3, CLDN9, CLN6, CNN2, CNN3, COG2, COL5A1, COPB2, COPS4, CRABP2, CSRP1, CSRP2, CTH, CWC15, CXCR4, CYB5A, DCN, DDIT4, DDX17, DDX18, DDX21, DDX39A, DDX39B, DDX3X, DDX41, DDX42, DDX46, DDX5, DECR1, DEPDC1, DFFA, DHRS7, DHX16, DHX9, DLAT, DLD, DPYSL4, DSC2, EAF1, ECD, ECHDC1, EDF1, EEF1A1, EEF1G, EEF2, EFNA3, EGFR, EGLN3, EHMT2, EIF3D, EIF3J, EIF4G1, EIF4G2, EIF4H, ELF3, EMG1, ENO1, ENO2, ENO3, ENO4, ENSA, EP300, ERO1A, FABP5, FAM162A, FAM50A, FBP1, FBP2, FKBP3, FKBP4, FLYWCH2, FUBP1, FUT8, G6PC1, G6PD, GAL3ST1, GALE, GALK1, GALK2, GAPDH, GAPDHS, GATAD2A, GATAD2B, GCK, GCKR, GCLC, GFAP, GFPT1, GFUS, GIGYF2, GLCE, GLRX, GMPPA, GMPPB, GNE, GNPDA1, GNPDA2, GOT1, GOT2, GPC1, GPC3, GPC4, GPI, GPR87, GTF2F1, GTF2I, GUSB, GYS1, GYS2, H1-2, H1-3, H1-5, H2AC1, H2AC11, H2AC12, H2AC13, H2AC14, H2AC15, H2AC16, H2AC17, H2AC18, H2AC19, H2AC20, H2AC21, H2AC25, H2AC4, H2AC6, H2AC7, H2AC8, H2AJ, H2AX, H2AZ1, H2AZ2, H2BC1, H2BC10, H2BC11, H2BC12, H2BC12L, H2BC13, H2BC14, H2BC15, H2BC17, H2BC18, H2BC21, H2BC26, H2BC3, H2BC4, H2BC5, H2BC6, H2BC7, H2BC8, H2BC9, H3-3A, H3-3B, H3C1, H3C10, H3C11, H3C12, H3C13, H3C14, H3C15, H3C2, H3C3, H3C4, H3C6, H3C7, H3C8, H4C1, H4C11, H4C12, H4C13, H4C14, H4C15, H4C16, H4C2, H4C3, H4C4, H4C5, H4C6, H4C8, H4C9, HAX1, HCFC1, HDAC1, HDAC2, HDAC3, HDGF, HDGFL2, HDLBP, HEXIM1, HK1, HK2, HK3, HKDC1, HLTF, HMGA1, HMGB1, HMGN1, HMGN2, HMGN3, HMGN4, HMMR, HNRNPA1, HNRNPC, HNRNPD, HNRNPF, HNRNPH1, HNRNPK, HNRNPL, HNRNPM, HNRNPU, HOMER1, HS2ST1, HS6ST2, HSDL2, HSPA5, HSPE1, IARS2, IDH1, IDUA, IER3, IFI16, IGFBP3, IK, IKZF1, IL13RA1, ILF2, ILF3, IRF2BP2, IRS2, ISG20, JMJD1C, JPT1, JPT2, KDELR3, KHDRBS1, KHSRP, KIF20A, KIF2A, KIF2C, KRT1, KRT10, LAP3, LCP1, LCT, LDHA, LDHAL6B, LDHB, LDHC, LEMD3, LGALS1, LHPP, LHX9, LRPPRC, LSP1, MAGOH, MAGOHB, MAP2K4, MAPRE1, MBD2, MBP, MDC1, MDH1, MDH2, ME1, ME2, MED24, MERTK, MET, METTL3, MIF, MIOX, MKI67, MNDA, MPC1, MPC2, MPHOSPH6, MPI, MSN, MTA1, MTA2, MXI1, MYH13, NANP, NASP, NCDN, NDC1, NDST3, NDUFV3, NEFL, NHLRC2, NOC3L, NOL3, NOLC1, NONO, NOP2, NPM1, NSDHL, NSUN2, NT5E, NUCKS1, NUCLEOLIN, NUDT21, NUDT5, NUP107, NUP133, NUP153, NUP155, NUP160, NUP188, NUP205, NUP210, NUP214, NUP35, NUP37, NUP42, NUP43, NUP50, NUP54, NUP58, NUP62, NUP85, NUP88, NUP93, NUP98, P4HA1, P4HA2, PABPC1, PABPN1, PAK2, PAM, PARP1, PAXIP1, PC, PCBP1, PCBP2, PCK1, PCMT1, PCNP, PDAP1, PDHA1, PDK3, PDLIM1, PES1, PFKFB1, PFKFB2, PFKFB3, PFKFB4, PFKL, PFKM, PFKP, PFN1, PGAM1, PGAM2, PGK1, PGK2, PGLS, PGM2, PGM2L1, PGP, PHC3, PHF6, PHKA2, PKLR, PKM, PKP2, PLOD1, PLOD2, PMM2, POLDIP3, POLR3K, POM121, POM121C, PPFIA4, PPIA, PPIL4, PPM1G, PPP1CB, PPP1CC, PPP1R2B, PPP2CA, PPP2CB, PPP2R1A, PPP2R1B, PPP2R5D, PRAM1, PRCC, PRDX1, PRKACA, PRKACB, PRKDC, PRPF6, PRPS1, PSMA7, PSMC1, PSMC4, PSME3IP1, PTBP1, PTMA, PYGB, PYGL, QSOX1, RACGAP1, RAE1, RALYL, RAN, RANBP2, RARS1, RB1, RBCK1, RBM10, RBM14, RBM17, RBM25, RBM39, RBMX, RCC2, RECQL, RFC1, RFC4, RIMS1, RPA1, RPE, RPL13, RPL14, RPL22, RPL24, RPL29, RPL5, RPS11, RPS23, RPS27A, RRAGD, RRP1B, RSL1D1, S100A11, S100A4, S100A6, SAFB, SAP30, SARNP, SATB1, SDC1, SDC2, SDC3, SDHC, SEC13, SEH1L, SET, SF3A1, SF3B1, SFPQ, SH3GL1, SIRT1, SIRT2, SIRT3, SLC16A1, SLC16A3, SLC16A7, SLC16A8, SLC25A10, SLC25A13, SLC2A1, SLC2A2, SLC2A3, SLC2A4, SLC2A5, SLC35A3, SLC37A4, SLC5A12, SLC5A8, SMARCA5, SMARCC1, SMARCC2, SMC3, SNRPA1, SOD1, SOX9, SPAG4, SPR, SRD5A3, SRP14, SRRM1, SRRM2, SSB, STC1, STC2, STMN1, SUB1, SUMO2, TALDO1, TCOF1, TERF2, TFF3, TGFA, TGFBI, THOC2, THRAP3, THUMPD1, TKT, TKTL1, TMA7, TMPO, TMSB4X, TOP2B, TP53, TPBG, TPI1, TPM4, TPR, TPST1, TRIM28, TRIR, TSSC4, TXN, U2AF2, U2SURP, UBE2E1, UBE2M, UGP2, UPF1, VARS1, VCAN, VEGFA, VIM, VLDLR, WAS, WBP11, WDR33, WIZ, XPO5, XRCC4, XYLT2, YLPM1, YTHDF2, ZC3H18, ZC3H4, ZMYM3, ZNF207, ZNF280C, ZNF292, ZNF706, ZNFX1, ZRANB2, ZYX
Column: 13048_2026_2208_MOESM1_ESM.xlsx-Sheet1-Lactylation-related_genes_WR

Paper: PMC13681951
